Paper: PMC3235151
Source: Rummagene, which extracts columns of genes from supplementary tables. Genes are given as human symbols even where the study used another organism, and not in the table's order.

Column: pone.0028837.s005.xlsx-samples_ABCD_all_from_MeV_rat-GENE_SYMBOL
Caption: large number of transcripts exhibited a change of at least 2-fold (Figure 3A and **Table S4**)  Gene expressions that were either up- or down-regulated greater than 2 fold in the SIM2low.(XLSX)  Click here for additional data file
Genes (117): MEGF11 BCAN WDR17 TENT5D DRC2 PABIR3 SLC39A5 GSC PRSS33 CALR3 LACTB WFDC2 DDR1 ATP6V1E2 C4orf33 SPATA17 PIGX PAX8 ZNF335 PTPN21 CDH23 PXK CYP2A6 HNRNPUL2 GARIN4 TMEM106A ZNF485 GAPT EPS8L1 DNAJC5G DCAF15 CILP2 MBD3L1 WFDC6 ACKR5 DGCR8 ADGRA2 VPS18 EXOSC4 MAN1B1 NEDD1 GIMAP1 MEX3D PLCD3 SLC35E1 TTLL10 ABHD2 PRR22 CCL5 ESX1 EPHB3 GUCA1A SMCR8 KLHL10 MFSD6L MSI2 ERICH5 WDR88 C15orf40 CALML6 PDE7A ENTHD1 ACSM5 RHOT2 WNT6 SRSF12 CORO6 CRYZL1 MAPK1 NEXN MAN1A2 CATSPER1 UBA7 PTPRC ABHD11 MCMDC2 ENGASE ZNF333 RBBP6 AK9 SLC39A13 NLRP5 CYP2E1 NPEPL1 CCDC185 ADAP1 MFAP3 FKBP15 TMEM196 MBD3L2 RFC2 CBARP TRIOBP KLK8 IRF6 RAPH1 HSPA6 ACAP2 SCIN ARMCX4 SLC46A1 TTLL12 THRA TIRAP MSANTD3 LEAP2 ESRRA CTCFL CLEC4F CFAP53 ETV3 CX3CL1 TTC39C ANKAR TIMD4 SCARB1 ALG10
